Paper: PMC12800067 (part 5 of 6)
Source: Rummagene, which extracts columns of genes from supplementary tables. Genes are given as human symbols even where the study used another organism, and not in the table's order.

Column: 41467_2025_67154_MOESM2_ESM.xlsx-Supplementary_Data_6-Neuron
Genes (1124): A3GALT2 ABCA6 ABCA8 ABCC5 ABCC9 ACAP2 ACO2 ACSS3 ACTL6B ACTR1B ACVR1 ADAMTS15 ADAMTS4 ADAMTS9 ADAT2 ADD2 ADIPOR1 ADIRF ADORA2B ADRA1B ADRA2A AEBP1 AFF1 AGAP2 AGFG1 AGPAT2 AIFM2 AK9 AKAP8L ALDH6A1 ALDH9A1 ALX1 AMER3 ANK1 ANKFN1 ANKRD28 ANKRD30BL ANKRD33B ANKRD55 ANKRD63 AOC3 AP3B2 APEH AQP4 ARAF ARAP3 ARFGAP1 ARHGAP20 ARHGAP29 ARHGAP6 ARHGEF25 ARL1 ARMCX5-GPRASP2 ARSI ART3 ARX ASCC3 ASGR2 ASXL3 ATG13 ATG5 ATP5MG ATP6V0E1 ATP8A2 ATXN1 B2M B3GAT1 B4GALNT1 BAG2 BAIAP2 BASP1 BCKDHB BCL11B BCL2L11 BCL2L13 BEGAIN BEX2 BEX5 BHLHE41 BLACAT1 BLZF1 BNIP1 BOLA1 BRCA2 BRD2 BRINP2 BRINP3 BRIP1 BST2 BTAF1 BTD BTN3A2 C19orf53 C19orf73 C1QL4 C2 C22orf42 C2CD2 C3orf70 C4orf50 C7orf57 C8orf89 CA10 CABP7 CACNA1A CACNA1D CACNA2D3 CACNG2 CACNG4 CALB2 CALCA CALCRL CALU CAMK2N1 CAND2 CARD10 CARTPT CASK CASP2 CAT CAVIN4 CBLN1 CBX1 CCDC177 CCDC198 CCDC71L CCDC80 CCDC81 CCDC89 CCDC92 CCND3 CCNDBP1 CD247 CDC23 CDC6 CDC7 CDIP1 CDK5R2 CDKN1A CDYL2 CEBPZOS CELF4 CELF5 CENPU CEP15 CEP19 CEP85L CFHR1 CFLAR CHAF1B CHCHD10 CHD5 CHGB CHIC1 CHP1 CHRFAM7A CHRNA7 CHST1 CHST15 CHST6 CHST7 CIB1 CILP CILP2 CIMAP1B CIP2A CLCN3 CLEC4F CLN5 CLSPN CLU CLUL1 CMBL CMSS1 CMTM1 CNR1 COASY COL21A1 COL8A1 COLGALT1 COPS8 COQ10B COXFA4L2 CPD CPEB1 CPLX1 CPLX2 CPNE1 CPNE8 CPXM1 CRMP1 CRTAP CRY2 CRYBA4 CSMD2 CTSZ CXADR CXCR4 CXorf38 CYB5R1 CYP27A1 CYP2D6 CYSLTR2 DAAM2 DACH2 DCAF11 DCAF4 DCC DCHS2 DDB2 DDX60L DEGS2 DERL3 DGAT2 DHCR7 DHFR DHRS13 DIRAS1 DIRAS3 DISP1 DKK3 DLK1 DLST DLX1 DLX2 DLX5 DLX6 DMBX1 DMTN DNAJA3 DNAJB2 DNAJC10 DNAJC3 DNHD1 DNMT3B DOCK5 DOK3 DOP1B DPF1 DPH2 DPP6 DPP7 DPP9 DRAM1 DRC4 DRD4 DRGX DSC3 DSG2 DTX1 DTX3L DUSP3 DUSP4 DUSP6 DYDC2 DYNLL2 DYNLT3 DYNLT4 DYRK4 DZIP1 E2F1 E2F2 E2F8 EARS2 EBF2 EDA2R EDNRB EEF1A1 EEF1AKMT3 EFCAB13 EFCAB14 EFHD1 EGF EGFL7 EGFLAM EGFR EHD4 EIF2D EIF3I EIF4EBP2 ELL2 ELN ELOVL5 EMILIN2 EMP3 ENDOD1 ENHO ENOSF1 ENOX1 ENPP2 EPB41L1 EPDR1 EPHB1 EPOP EPS8L1 ERLEC1 ERLIN2 EXOSC5 EZH2 F10 F13A1 F2RL1 FA2H FABP7 FADS3 FAH FAHD2A FAIM FAM111B FAM117A FAM13C FAM171A1 FAM20A FAM20C FAM78B FAM86B2 FANCA FASN FAT2 FAXC FAXDC2 FBN3 FBXO17 FBXO31 FBXW4 FER1L5 FGD2 FGD5 FGF2 FGF9 FHIP1A FHOD3 FKBP9 FLNC FMN2 FNBP1L FNIP2 FOXO1 FPGT FPGT-TNNI3K FRMPD4 FRS2 FSTL4 FTCD FTH1 FUCA2 FUT4 FXYD7 FYCO1 GABRA3 GABRA4 GABRB1 GABRB3 GADD45G GALNT9 GARIN1B GARIN2 GAS7 GATA3 GATAD1 GBF1 GBP1 GDAP1 GDF10 GEM GFOD2 GGCX GJC1 GJD2 GLIPR1L2 GM2A GMIP GNAL GNB4 GNG12 GOLGA2 GOLGA6L10 GOLGA7B GOLGA8N GOLGA8O GOLGA8Q GOLGA8R GPD2 GPN2 GPR12 GPR139 GPR151 GPR157 GPR26 GPRIN1 GPX3 GRAMD1B GRIN3A GRK4 GRK5 GRM5 GRM8 GRWD1 GSTM4 GSX2 GTF2H5 GUCY1A1 GULP1 GVQW3 GYG1 H1-5 H2AC11 H2AC12 H2AC13 H2AC14 H2AC16 H2BC10 H2BC13 H2BC17 H2BC26 H3C1 H3C12 H3C13 H3C2 H3C7 H3C8 H4C1 HACD4 HADHA HADHB HAP1 HAS3 HDGFL3 HELZ2 HERC5 HERC6 HES2 HES3 HEXA HEXB HEYL HGFAC HIGD1A HLA-A HLA-B HLA-C HMCN1 HMGB3 HMGCL HPGD HS3ST5 HSD17B12 HSD17B14 HSDL1 HSPA12A HSPA1A HSPA1L HSPA2 HSPB8 HTRA1 IBSP ICAM5 IFI27L2 IFITM10 IFNGR1 IFT81 IGFL4 IGLON5 IL10RB IL16 IL6ST ILK IMP4 IMPA1 IMPG2 INA INPP1 INPP5D INSM2 INTU IQCJ-SCHIP1 IRAK2 IRF9 ITGAV ITGBL1 ITPRIPL1 ITSN2 JADE2 JAG1 JAM2 JPH3 JPH4 KAT14 KATNAL2 KCNAB3 KCNF1 KCNH5 KDELR1 KDM4D KIAA1549L KIT KITLG KLHDC8A KLHL14 KLHL7 KPNA6 KRABD2 KRT81 KSR2 L3HYPDH LAMP2 LAMP5 LANCL3 LASP1NB LBH LEMD1 LENG9 LETMD1 LGALS3 LGALS8 LHX5 LIPA LIPG LMNB1 LNX1 LPIN3 LRATD2 LRP10 LRRC1 LRRC10B LRRC17 LRRC2 LRRC58 LRRC8C LRRD1 LRTM3 LTB4R LURAP1 LYN LYRM4 LZTFL1 LZTS1 MACROD2 MAFB MAGT1 MAL MAN1B1 MAN1C1 MAN2B1 MAN2C1 MANBA MANEA MANSC1 MAP3K20 MAP3K4 MAP3K9 MAP4K2 MAP7 MAPK3 MARCHF10 MARK1 MARS2 MARVELD1 MARVELD2 MBNL2 MCAM MCEE MCF2L MCFD2 MCHR1 MCM10 ME3 MECR MED23 MELK MFAP4 MICA MID1IP1 MIGA2 MIPOL1 MKNK2 MKRN2 MKRN3 MLLT11 MMAB MMD MMS19 MNX1 MOGS MORC2 MPHOSPH8 MPPED2 MRAP2 MRAS MRPL49 MS4A3 MSMO1 MST1 MSX2 MTMR11 MTO1 MTUS2 MVP MX1 MYBBP1A MYBL2 MYBPC1 MYO18A MYO1E MYO5B MYRIP MYT1L MZT1 N4BP2L1 NAA25 NAAA NADSYN1 NAV1 NBAS NCAM1 NCAN NCEH1 NCR3LG1 NDC80 NDFIP2 NDUFA7 NDUFS1 NEDD4L NEGR1 NEK9 NEU1 NEUROD6 NEUROG1 NEXMIF NFE2L2 NFE2L3 NFKB2 NHLRC1 NHSL2 NIBAN3 NIPAL1 NKAIN1 NKD2 NKPD1 NLGN4Y NMB NMT1 NNAT NOB1 NOD1 NOG NOL6 NPC1 NPC2 NPEPPS NPPA NPR1 NPR3 NR0B1 NR1D1 NR1H2 NR1H3 NR2E1 NR4A3 NRGN NSD2 NSDHL NSG1 NSG2 NSMCE1 NSUN7 NTM NTN4 NTN5 NTNG2 NTRK1 NUDT14 NUP43 NUP93 NWD1 NWD2 OLFM1 OLFM2 OLFM4 OLIG1 OPA3 ORAI1 OSGIN1 OST4 OTOL1 OTUD7B OVCH1 OXCT1 P2RX4 P4HTM PAK5 PALS1 PAQR7 PARP9 PASK PAX7 PCBD1 PCCB PCDHA11 PCDHA6 PCDHAC1 PCDHB2 PCDHB5 PCDHGA11 PCDHGB6 PCGF5 PCID2 PCMTD2 PCNT PDE10A PDE3A PDE4D PDE7A PDE8A PDE8B PDGFB PDGFRA PDIK1L PDLIM4 PDPR PDZD4 PEF1 PER1 PER2 PERP PEX11G PEX3 PEX5L PGAP4 PGBD5 PGM2 PGM3 PGRMC2 PHACTR3 PI4KB PIGG PIGS PIK3R1 PIK3R3 PIKFYVE PIM1 PKNOX2 PLAAT3 PLAG1 PLBD2 PLCL1 PLEKHB2 PLEKHG3 PLEKHM3 PLEKHO1 PLOD3 PLP2 PLPPR1 PLXDC2 PLXND1 PNO1 PNPLA4 PNRC1 POFUT2 POLH POLM POLR2C POLR3D POLR3G POTEE POTEF POTEI POTEJ POU3F1 PPARA PPCS PPM1E PPM1M PPP1R14C PPP1R15B PPP1R3B PPP2R2C PPT1 PRIM1 PRKAB2 PRKAR2B PRKCQ PRKCZ PRR5 PSAP PSMB8 PSMD9 PTAR1 PTCD3 PTCHD4 PTGDS PTGR1 PTH1R PTMS PTN PTPMT1 PTPN5 PTPRB PTPRN PTPRO PTPRU PTX3 PURB PUS10 QPCT QPCTL RAB32 RAB33B RAB38 RAD23A RAD54L RAET1G RALGPS2 RARG RASA3 RASGRP1 RBL1 RBM24 REC8 REEP1 RELA RETSAT RFX2 RGCC RGMB RGS11 RGS12 RGS6 RHBDL1 RILP RIMBP2 RIPK1 RIT2 RMI2 RNF144A RNF151 RNF175 RNF7 ROBO1 ROBO3 RPAP2 RPL12 RPS18 RPS6KA4 RPUSD4 RRM2B RRP12 RRP8 RTCB RTKN2 RTL1 RTN1 RTN2 RTP1 RUNX1T1 S100A6 SACK1G SAMD3 SAMD9 SAR1B SATL1 SCD SCG3 SCN2B SCRT2 SDC4 SDHD SEC11C SEC24C SELENOT SEMA6A SEPHS2 SERPINF1 SERTAD4 SERTM1 SERTM2 SESN1 SETD1A SEZ6L SFMBT1 SFRP4 SGCD SGO1 SH2D5 SH3BP5 SH3GL3 SHANK1 SHC1 SHH SIGLEC1 SIK1 SKIC2 SLC12A2 SLC1A2 SLC22A5 SLC25A19 SLC25A37 SLC26A11 SLC29A2 SLC30A7 SLC30A8 SLC31A1 SLC35F5 SLC35H1 SLC38A1 SLC38A12 SLC4A5 SLC6A11 SLC7A2 SLC9A9 SLCO6A1 SLFN12 SMAD5 SMARCC2 SMARCD3 SMC2 SMIM26 SMIM29 SMIM3 SMKR1 SNTB1 SOX11 SPAG4 SPAG8 SPATA18 SPATS2 SPCS1 SPINT1 SPOCK1 SPOCK2 SPRED3 SPTBN2 SPTLC1 SRPRA SRPRB SRR SSC4D SSR1 SSUH2 STAR STAT2 STMN1 STOML3 STRBP STUM STXBP6 STYK1 SULF2 SUSD1 SV2B SYN2 SYPL1 SYT1 SYT3 SYT5 SYTL1 SYTL5 TACC2 TAF8 TAFA1 TAFA2 TANC2 TANGO6 TAPBP TBC1D30 TBC1D8B TBCE TBR1 TCEAL2 TCERG1L TCTN3 TENT5A TEP1 TES TFAP2B TFAP2C TFPI2 TGFB1I1 TGFBR3 THBS2 THSD7A THSD7B TIAM1 TICAM1 TIGD3 TIMP1 TLE1 TLE2 TLE3 TLX2 TM2D1 TMED3 TMED4 TMEFF1 TMEFF2 TMEM119 TMEM120B TMEM168 TMEM179 TMEM182 TMEM192 TMEM214 TMEM231 TMEM232 TMEM271 TMEM41A TMEM41B TMEM47 TMEM60 TMEM86A TMTC3 TMTC4 TMX3 TMX4 TNFAIP3 TNFRSF10B TNFRSF10D TNFRSF14 TNNI3K TNNT1 TNPO2 TNXB TOB1 TOM1 TOP2B TOR1AIP1 TPCN1 TPPP TPRG1L TPST2 TPTE2 TRAF5 TRAM1 TRAM1L1 TRAP1 TRAT1 TRIM13 TRIM22 TRIM61 TRIO TSPAN13 TSPYL2 TTLL13 TUBB4A TXLNB TYW5 UAP1L1 UBE2QL1 UBL3 UBXN10 UBXN8 UFSP2 UGT8 UHMK1 ULK2 UNC13A UNC93A UNCX UPP1 UQCC1 USP36 USP9Y VAMP5 VASH1 VCAM1 VEGFB VGLL3 VRK2 VWC2 WARS2 WASF1 WASF2 WBP1 WBP2 WDR49 WDR55 WDR75 WDR91 WIPI1 WNT1 WNT2B XRCC2 YBX2 YJU2 ZBTB4 ZBTB7B ZC3HAV1 ZDHHC13 ZDHHC4 ZFHX3 ZFP36L1 ZFPL1 ZHX3 ZIC4 ZMAT3 ZMAT4 ZMIZ2 ZMYM3 ZMYND8 ZNF135 ZNF154 ZNF236 ZNF250 ZNF287 ZNF354A ZNF41 ZNF483 ZNF488 ZNF526 ZNF561 ZNF583 ZNF606 ZNF671 ZNF711 ZNF730 ZNF736 ZNF804A ZNF804B ZNF821 ZNF844 ZNF883 ZNRF1 ZSCAN2 ZWINT

Column: 41467_2025_67154_MOESM2_ESM.xlsx-Supplementary_Data_11-Prenatal_cotical_tissue
Genes (161): ABCB9 ABHD2 ACTR1B AGO1 AGO3 AP3D1 AP5B1 ARHGAP1 ARHGAP44 ARL3 ASIC1 ASPHD1 ATF4 ATP2A2 ATXN7 B3GAT1 BBX C1orf216 CALN1 CAMKK2 CDIP1 CENPL CKB CNNM2 CNNM3 CNOT1 COQ10B CRTC2 CSDE1 CSMD1 CUL3 CXXC5 DDHD2 DGKZ DNMT3A DOC2A DOT1L DTNB EGR1 EIF5 ELAC2 ELOVL1 EMX1 EPN2 ETF1 FAM120AOS FAM53C FANCA FOXO3 FRMD5 FURIN GABBR2 GALNT10 GATAD2A GATAD2B GIGYF2 GLYCTK GRAMD1B GRM3 HARBI1 HSPD1 IK INO80E KAT5 KCNB1 KDM3B KDM4A KIAA1549 KIF21B KLC1 KLF10 KLF6 KLHL21 KMT2E LPCAT4 LRRC4 LRRC4B LSM1 MAD1L1 MAP3K11 MAPK3 MARK3 MED19 MED8 MGAT3 MIEF1 MOB4 MSANTD2 MSI2 MYT1L NAGA NDRG4 NEK1 NRBP2 NRIP1 NSUN6 NT5C2 OGFOD2 OLA1 PCDHAC2 PCGF3 PHACTR4 PHF13 PHF2 PLEKHO1 POLG PPP1R13B PPP1R21 PPP1R26 PSMA4 PTBP2 PTK2B PTPRF PUF60 RELA RERE RNF122 RNF38 SEC11A SETD6 SF3B1 SFXN5 SLC9B2 SMARCD1 SNAP91 SNCA SP4 SPATA2L SPATA33 SPG7 SPIRE2 SPPL3 SRPK2 SRR STAG1 TAF12 TAOK2 TCF25 THAP3 THAP8 TMEM131 TMEM219 TRANK1 TRIM8 TRNAU1AP TSNARE1 TSSK6 TUBB3 UBE2D2 UBE2D3 VPS45 WDR82 XRCC3 YTHDF2 ZDHHC5 ZNF276 ZNF592 ZNF664 ZNF823 ZSCAN2 ZSWIM6

Column: 41467_2025_67154_MOESM2_ESM.xlsx-Supplementary_Data_11-WT_NPCs
Genes (194): ABCB9 ABHD2 ACTR1B AGO1 AGO3 AIG1 AMBRA1 AP3B2 AP3D1 ARF5 ARHGAP1 AS3MT ASIC1 ATF4 ATP2A2 ATXN7 BBX BCL7A CAMKK2 CCDC92 CDIP1 CHRNA5 CISD2 CKB CLCN3 CLSPN CNNM2 CNNM3 CNOT1 COQ10B CREB3L4 CRTC2 CSDE1 CUL3 CUL9 CXXC5 DARS2 DDHD2 DNAJC11 DNMT3A DOT1L DPYD DTNB EFNA5 EGR1 EIF5 ELAC2 ELOVL1 EMB ENOX1 ETF1 FAM114A2 FAM120AOS FAM216A FAM53C FANCA FANCL FGFR1 FOXN2 FRMD5 FUT9 GATAD2A GIGYF2 GLYCTK GMEB1 GNL3 GPM6A GRAMD1B GRM3 HARBI1 HCN1 HSPA9 HSPE1-MOB4 IMMP2L INO80E IRF3 KAT5 KDM3B KDM4A KIAA1549 KIF18A KIF21B KLC1 KLF6 KLHL21 LETM2 LPCAT4 LRRC4 LSM1 MAK16 MAN2A1 MANBA MARK3 MDK METTL15 MIEF1 MOB4 NAB2 NAE1 NAGA NDRG4 NLGN4X NMB NRBP2 NRGN NRIP1 NSUN6 NT5C2 OLA1 PACSIN3 PCCB PCDHAC1 PCGF3 PDIA3 PHACTR4 PHF13 PHF2 PLEKHO1 PLK2 POFUT3 POLG PPP1R16B PPP1R21 PPP1R26 PRKD3 PSMA4 PTBP2 PTK2B PTPRF PUF60 R3HDM2 RALGPS1 RBKS RBM26 REEP2 RERE RNASEH2C RNF122 RNF38 RPS19BP1 SACK1D SCAF1 SDHAF1 SEC11A SF3B1 SFXN2 SIKE1 SIPA1 SLC39A1 SLC39A8 SLC9B2 SMARCD1 SMG6 SNAP91 SNCA SP4 SPATA2L SPECC1 SPG7 SPIRE2 SPPL3 SRPK2 STAG1 STRN SUFU SZT2 TAF12 TAOK2 TBC1D15 TBL1XR1 TCF25 TCTN1 THAP3 THAP8 TMEM131 TMEM219 TMTC1 TRIM8 TRNAU1AP TUBB3 TXNRD1 UBE2D2 VPS45 WDR82 XRCC3 YJEFN3 YTHDF2 ZBTB48 ZDHHC5 ZNF276 ZNF281 ZNF536 ZNF592 ZSCAN2

Column: 41467_2025_67154_MOESM2_ESM.xlsx-Supplementary_Data_11-WT_neurons
Genes (195): ABCB9 ABHD2 ACTR1B AGO1 AGO3 AIG1 ALMS1 AMBRA1 AP3B2 AP3D1 ARHGAP1 ASIC1 ASPHD1 ATF4 ATP2A2 ATXN7 B3GAT1 BBX BCL7A BNIP3L CAMKK2 CDIP1 CDK10 CHMP1A CISD2 CKB CLCN3 CLSPN CLU CNNM3 CNOT1 COQ10B CREB3L1 CREB3L4 CRTC2 CSDE1 CTNND1 CUL3 CUL9 CXXC5 DARS2 DBNDD1 DDHD2 DENND4B DGKI DGKZ DNAJC11 DNMT3A DOC2A DOT1L DTNB EGR1 EIF5 ELAC2 ENOX1 ETF1 FAM114A2 FAM120A FAM120AOS FAM216A FAM53C FANCA FOXN2 FOXO3 FOXP1 FRMD5 FURIN GABBR2 GALNT10 GATAD2A GIGYF2 GLYCTK GMEB1 GNL3 HARBI1 HSPA9 HSPE1-MOB4 IGSF9B INO80E IRF3 KAT5 KCNB1 KDM3B KDM4A KIAA1549 KIF18A KLC1 KLF6 KLHL21 LETM2 LIMA1 LPCAT4 LRRC4 LRRC4B LSM1 MAD1L1 MAK16 MAN2A1 MAPK3 MARK3 MAU2 MGAT3 MIEF1 MOB4 MRPL33 MSI2 NAB2 NAE1 NAGA NDRG4 NEK4 NLGN4X NMB NRBP2 NRGN NRIP1 NSUN6 NT5C2 OLA1 PCCB PCDH17 PCGF3 PDIA3 PHACTR4 PHF13 PHF2 PLEKHO1 PLK2 POLG PPP1R13B PPP1R21 PPP1R26 PSMA4 PTBP2 PTK2B PTPRF RALGPS1 RBKS REEP2 RELA RERE RNF122 RNF38 RPS19BP1 SACK1D SCAF1 SDHAF1 SEC11A SERF2 SF3B1 SFXN2 SFXN5 SIPA1 SLC39A1 SMARCD1 SMG6 SNAP91 SP4 SPATA2L SPATA33 SPECC1 SPG7 SPIRE2 SRPK2 STAG1 STRN SUFU SZT2 TAOK2 TCF25 TCTN1 THAP3 THAP8 TMEM131 TMEM219 TRIM8 TRMT61A TRNAU1AP TUBB3 UBE2D2 VPS45 WDR62 WDR82 XRCC3 YTHDF2 ZBTB48 ZDHHC5 ZEB2 ZFYVE21 ZNF276 ZNF281 ZNF536 ZNF592 ZNF804A ZSCAN2

Column: 41467_2025_67154_MOESM2_ESM.xlsx-Supplementary_Data_11-Promoters_where_SETD1A_binding_was_lost_in_SETD1A_c_4582-2delAG_neurons; 41467_2025_67154_MOESM5_ESM.xlsx-Fig_3-Fig_3i
Genes (113): ABCB9 ABHD2 AIG1 ALMS1 AMBRA1 AP3D1 ASIC1 ASPHD1 ATXN7 B3GAT1 BBX BCL7A BNIP3L CAMKK2 CDK10 CHMP1A CLCN3 CLU CNOT1 CREB3L1 CREB3L4 CTNND1 CUL9 CXXC5 DBNDD1 DENND4B DGKI DGKZ DNAJC11 DNMT3A DOC2A DTNB ENOX1 ETF1 FAM114A2 FAM120A FAM120AOS FOXN2 FOXP1 FRMD5 FURIN GABBR2 GALNT10 GATAD2A GMEB1 IGSF9B INO80E IRF3 KCNB1 KLC1 KLF6 KLHL21 LETM2 LIMA1 LRRC4 LRRC4B LSM1 MAK16 MAN2A1 MAPK3 MAU2 MGAT3 MRPL33 MSI2 NAB2 NAGA NDRG4 NEK4 NLGN4X NMB NRBP2 NRGN NT5C2 OLA1 PCDH17 PCGF3 PHACTR4 PHF2 PLK2 PPP1R13B PPP1R26 PTBP2 RBKS RELA RERE SACK1D SDHAF1 SEC11A SF3B1 SFXN5 SIPA1 SNAP91 SPATA2L SPATA33 SPECC1 SRPK2 SUFU TCTN1 TMEM219 TRIM8 TRMT61A TUBB3 UBE2D2 WDR62 WDR82 YTHDF2 ZEB2 ZFYVE21 ZNF276 ZNF281 ZNF536 ZNF804A ZSCAN2

Column: 41467_2025_67154_MOESM2_ESM.xlsx-Supplementary_Data_12-ensembl_ID
Genes (615): ABCA3 ABHD3 ABL1 ABR ACP2 ACTN1 ACTR2 ADGRL1 ADPGK AEBP2 AGBL4 AHDC1 AKAP8L AKT2 ANKRD11 ANKRD46 AP3D1 APC2 ARAP1 ARF6 ARFRP1 ARGLU1 ARHGAP17 ARHGAP33 ARHGDIA ARHGEF1 ARID1A ARL5A ARL6IP5 ARRDC3 ASAP1 ATF2 ATG2A ATN1 ATP13A1 ATP8A2 ATR ATRAID ATRX ATXN2 ATXN2L AVIL B4GALT6 BAHCC1 BAHD1 BAIAP2 BCL9L BCORL1 BMI1 BMPR2 BRD1 BRD4 BRPF3 BSN C1D C1orf54 C2CD2L C2orf69 C9orf40 CAB39 CACNG2 CADM2 CAMSAP2 CAMSAP3 CAMTA2 CAPRIN2 CBLL1 CBLN4 CBX3 CC2D1A CCDC6 CCDC9 CCT6A CD9 CDC20 CDC42SE2 CDC50A CDK5R1 CELSR2 CGGBP1 CHAMP1 CHERP CHIC1 CIC CISD2 CIZ1 CLASRP CLCN7 CLINT1 CLIP3 CLOCK CLUH CMIP CMTM5 CMTM6 CNOT12 CNOT3 COL7A1 COL9A1 COMMD8 CPNE8 CPSF6 CREB1 CREBBP CREBL2 CRIPT CRYGA CSK CSMD3 CSNK1D CSNK2A2 CTNND2 CUL3 CUL9 CYC1 CYP4Z1 DCAF10 DDB1 DEK DENND4B DHX38 DIAPH1 DLG4 DLGAP4 DMPK DMXL2 DNAAF2 DNAJB14 DNMT1 DOP1A DR1 DRAM1 DSTN DTWD2 DUSP10 DUSP19 DYRK1B EDEM2 EGLN1 EHMT1 EID1 EID3 EIF4G1 ELAVL1 ELAVL3 ELK4 ELL ELOVL1 ELOVL4 ENDOD1 EP300 EP400 EPB41L1 EPN1 ETNK1 FAIM2 FAM107B FAM174A FAM199X FAM3C FAM91A1 FASN FAT3 FAXDC2 FBRS FBRSL1 FBXL17 FBXL18 FBXL3 FBXO11 FBXO45 FCHSD1 FER1L6 FGFR1OP2 FMR1 FNBP1 FOXG1 FOXK1 FOXN3 FXYD3 GATAD1 GATAD2B GCN1 GGA1 GIGYF1 GNAO1 GNG2 GNPNAT1 GOLGA2 GPRIN1 GRIN1 GRM7 GSS GTF3C4 H2AZ2 HCFC1 HDAC7 HECA HERC1 HEXIM1 HID1 HMCES HNRNPA0 HNRNPA3 HNRNPD HNRNPH3 HNRNPLL HNRNPM HNRNPUL1 HP1BP3 HPS4 HS2ST1 HSD17B1 IDUA IER3IP1 IFITM3 IFT140 IKZF5 INCENP INO80D INPP5E INPPL1 INSIG2 INTS1 IQSEC2 IRF2BP1 IRF2BPL IRS1 IRS2 ISOC1 JADE2 JAZF1 KCTD12 KCTD21 KDM4B KHSRP KIF1A KLC2 KMT2B KMT2D KPNA4 KRAS LARP1 LARP4 LEMD3 LENG8 LINC02798 LMO3 LMTK1 LMTK3 LONRF3 LRFN3 LRRC71 LSS LTBP3 LTBP4 LYSMD2 LYSMD3 MAD2L1 MAGEE1 MAN2A2 MAP1A MAP1S MAP2K7 MAPK8IP2 MAPK8IP3 MARCHF5 MARCKS MARK2 MARK4 MAST3 MAT2B MDC1 ME3 MECP2 MED12 MED25 MEGF8 MEMO1 MEPCE MGAT4A MGRN1 MICAL2 MINK1 MLXIP MOB1A MOB1B MORF4L1 MRTFA MSL1 MTA1 MTCL2 MTR MUS81 MYBBP1A MYH14 MYH7B MYO15B MYO6 MYPOP MZT1 N4BP1 NAA30 NAA50 NACAD NAP1L1 NCAPG2 NCBP2 NCDN NCKAP5L NCOA6 NCOR2 NDFIP1 NDST2 NDUFA13 NDUFAF4 NELFA NFAT5 NFIC NFIX NLGN2 NOL4L NOVA2 NPAS2 NR2F1 NRDE2 NRIP3 NRXN2 NUDCD2 NUMA1 NUMB NUS1 ODC1 OPALIN OR14I1 OTUD1 PABIR2 PACSIN1 PAPOLA PCBP1 PCBP2 PCDH19 PCDH8 PCDHB4 PCGF5 PCMT1 PCNP PCNX2 PCNX3 PDIK1L PDS5B PELP1 PFDN4 PGRMC2 PHAX PHB2 PHF1 PHF2 PHF6 PIAS3 PIDD1 PIGM PIP4K2A PIP4P2 PITPNB PITPNM2 PLAGL1 PLCG1 PLEC PLEKHA6 PLEKHB1 PLLP PLPPR2 PLXNB1 PNMA1 PNPLA6 PNPLA7 PNRC1 POFUT2 POGZ POLG POLR1D POM121 POM121C POPDC3 POU3F3 PPP1CB PPP1R3F PPP2R5E PPP3CB PPP3R1 PPP4R3A PPRC1 PRAG1 PRDM10 PREB PRH1 PRKACA PRKAR1A PRKAR2B PRKCG PRR12 PRRC2A PRRT1 PSMD12 PTCD3 PTOV1 PTPN1 PTPN23 PTPRD PURA PURB RAB11A RAB11FIP2 RAB12 RAB14 RAB22A RAB2A RAB6A RAD1 RAD21 RAD52 RAPH1 RAVER1 RBFOX3 RBM18 RBM28 RCN3 REEP5 RELA RERE RFK RFX3 RGL3 RGMB RGN RHBDL2 RIOX1 RNASE1 RNF11 RNF44 RPAP1 RPP25 RPP25L RPS5 RPTOR RUSC1 RUSC2 SAFB SAMD3 SART1 SASH1 SCAF1 SCAF4 SCOC SCRN2 SEC16A SEH1L SENP2 SEPTIN4 SERBP1 SERGEF SETD1B SEZ6L SF1 SFPQ SGSH SH2B1 SH3YL1 SIRT1 SKI SKIC2 SLC12A9 SLC25A40 SLC26A11 SLC31A2 SLC35B2 SLC35B3 SLC36A4 SLC38A12 SLC49A4 SLC8A2 SLITRK5 SMAD4 SMARCA1 SMARCA4 SMG6 SNRPD1 SOWAHC SOX18 SPCS3 SPOUT1 SPPL2B SPRYD7 SPTBN4 SRCIN1 SREK1 SREK1IP1 SRGAP1 SRP9 SRRM1 SRRM2 SRRT SRSF10 SRSF11 SRSF12 SSR2 STAU1 STK11IP STYXL1 SUMO1 SUMO2 SVIP SVOP SWI5 SYMPK SYN1 SYNGAP1 SYT11 SYT13 SZT2 TAF10 TAF15 TAF3 TALDO1 TAPBP TBC1D17 TBL1XR1 TBR1 TBX6 TCEAL1 TCEAL8 TDP2 TELO2 TENT4A TEPSIN TIAL1 TIPARP TLCD4 TLNRD1 TM9SF3 TMED5 TMEM106B TMEM158 TMEM170B TMEM184B TMEM263 TMEM59L TMEM68 TMEM94 TMF1 TMOD3 TMX2 TNRC18 TRIM8 TRIP6 TRIQK TRMT5 TRPV1 TRUB1 TSC2 TSC22D2 TSLIG3B TSNAX TSPAN15 TSPYL1 TTBK1 TTC33 TUBGCP6 TUT4 UBE2K UBE2R2 UBN1 UBQLN2 UCHL5 ULK1 UPF1 USP4 VARS1 VCPIP1 VPS26A VWA3B WASF1 WASL WDR26 WDR81 WIPF2 WNK2 XIAP YTHDF2 YWHAZ YY1 ZBED5 ZBTB45 ZC2HC1A ZC3H4 ZCCHC14 ZDHHC21 ZDHHC3 ZFP28 ZMAT3 ZMIZ2 ZNF142 ZNF213 ZNF316 ZNF383 ZNF384 ZNF431 ZNF503 ZNF512B ZNF559-ZNF177 ZNF746 ZNF865 ZSWIM8 ZSWIM9

Column: 41467_2025_67154_MOESM2_ESM.xlsx-Supplementary_Data_12-Gene_symbol
Genes (616): ABCA3 ABHD3 ABL1 ABR ACP2 ACTN1 ACTR2 ADGRL1 ADPGK AEBP2 AGBL4 AHDC1 AKAP8L AKT2 ANKRD11 ANKRD46 AP3D1 APC2 ARAP1 ARF6 ARFRP1 ARGLU1 ARHGAP17 ARHGAP33 ARHGDIA ARHGEF1 ARID1A ARL5A ARL6IP5 ARRDC3 ASAP1 ATF2 ATG2A ATN1 ATP13A1 ATP8A2 ATR ATRAID ATRX ATXN2 ATXN2L AVIL B4GALT6 BAHCC1 BAHD1 BAIAP2 BCL9L BCORL1 BMI1 BMPR2 BRD1 BRD4 BRPF3 BSN C1D C1orf54 C2CD2L C2orf69 C9orf40 CAB39 CACNG2 CADM2 CAMSAP2 CAMSAP3 CAMTA2 CAPRIN2 CBLL1 CBLN4 CBX3 CC2D1A CCDC6 CCDC9 CCT6A CD9 CDC20 CDC42SE2 CDC50A CDK5R1 CELSR2 CGGBP1 CHAMP1 CHERP CHIC1 CIC CISD2 CIZ1 CLASRP CLCN7 CLINT1 CLIP3 CLOCK CLUH CMIP CMTM5 CMTM6 CNOT12 CNOT3 COL7A1 COL9A1 COMMD8 CPNE8 CPSF6 CREB1 CREBBP CREBL2 CRIPT CRYGA CSK CSMD3 CSNK1D CSNK2A2 CTNND2 CUL3 CUL9 CYC1 CYP4Z1 DCAF10 DDB1 DEK DENND4B DHX38 DIAPH1 DLG4 DLGAP4 DMPK DMXL2 DNAAF2 DNAJB14 DNMT1 DOP1A DR1 DRAM1 DSTN DTWD2 DUSP10 DUSP19 DYRK1B EDEM2 EGLN1 EHMT1 EID1 EID3 EIF4G1 ELAVL1 ELAVL3 ELK4 ELL ELOVL1 ELOVL4 ENDOD1 EP300 EP400 EPB41L1 EPN1 ETNK1 FAIM2 FAM107B FAM174A FAM199X FAM3C FAM91A1 FASN FAT3 FAXDC2 FBRS FBRSL1 FBXL17 FBXL18 FBXL3 FBXO11 FBXO45 FCHSD1 FER1L6 FGFR1OP2 FMR1 FNBP1 FOXG1 FOXK1 FOXN3 FXYD3 GATAD1 GATAD2B GCN1 GGA1 GIGYF1 GNAO1 GNG2 GNPNAT1 GOLGA2 GPRIN1 GRIN1 GRM7 GSS GTF3C4 H2AZ2 HCFC1 HDAC7 HECA HERC1 HEXIM1 HID1 HMCES HNRNPA0 HNRNPA3 HNRNPD HNRNPH3 HNRNPLL HNRNPM HNRNPUL1 HP1BP3 HPS4 HS2ST1 HSD17B1 IDUA IER3IP1 IFITM3 IFT140 IKZF5 INCENP INO80D INPP5E INPPL1 INSIG2 INTS1 IQSEC2 IRF2BP1 IRF2BPL IRS1 IRS2 ISOC1 JADE2 JAZF1 KCTD12 KCTD21 KDM4B KHSRP KIF1A KLC2 KMT2B KMT2D KPNA4 KRAS LARP1 LARP4 LEMD3 LENG8 LMO3 LMTK1 LMTK3 LONRF3 LRFN3 LRRC71 LSS LTBP3 LTBP4 LYSMD2 LYSMD3 MAD2L1 MAGEE1 MAN2A2 MAP1A MAP1S MAP2K7 MAPK8IP2 MAPK8IP3 MARCHF5 MARCKS MARK2 MARK4 MAST3 MAT2B MDC1 ME3 MECP2 MED12 MED25 MEGF8 MEMO1 MEPCE MGAT4A MGRN1 MICAL2 MINK1 MLXIP MOB1A MOB1B MORF4L1 MRTFA MSL1 MTA1 MTCL2 MTR MUS81 MYBBP1A MYH14 MYH7B MYO15B MYO6 MYPOP MZT1 N4BP1 NAA30 NAA50 NACAD NAP1L1 NCAPG2 NCBP2 NCDN NCKAP5L NCOA6 NCOR2 NDFIP1 NDST2 NDUFA13 NDUFAF4 NELFA NFAT5 NFIC NFIX NLGN2 NOL4L NOVA2 NPAS2 NR2F1 NRDE2 NRIP3 NRXN2 NUDCD2 NUMA1 NUMB NUS1 ODC1 OPALIN OR14I1 OTUD1 PABIR2 PACSIN1 PAPOLA PCBP1 PCBP2 PCDH19 PCDH8 PCDHB4 PCGF5 PCMT1 PCNP PCNX2 PCNX3 PDIK1L PDS5B PELP1 PFDN4 PGRMC2 PHAX PHB2 PHF1 PHF2 PHF6 PIAS3 PIDD1 PIGM PIP4K2A PIP4P2 PITPNB PITPNM2 PLAGL1 PLCG1 PLEC PLEKHA6 PLEKHB1 PLLP PLPPR2 PLXNB1 PNMA1 PNPLA6 PNPLA7 PNRC1 POFUT2 POGZ POLG POLR1D POM121 POM121C POPDC3 POU3F3 PPP1CB PPP1R3F PPP2R5E PPP3CB PPP3R1 PPP4R3A PPRC1 PRAG1 PRDM10 PREB PRH1 PRKACA PRKAR1A PRKAR2B PRKCG PRR12 PRRC2A PRRC2B PRRT1 PSMD12 PTCD3 PTOV1 PTPN1 PTPN23 PTPRD PURA PURB RAB11A RAB11FIP2 RAB12 RAB14 RAB22A RAB2A RAB6A RAD1 RAD21 RAD52 RAPH1 RAVER1 RBFOX3 RBM18 RBM28 RCN3 REEP5 RELA RERE RFK RFX3 RGL3 RGMB RGN RHBDL2 RIOX1 RNASE1 RNF11 RNF44 RPAP1 RPP25 RPP25L RPS5 RPTOR RUSC1 RUSC2 SAFB SAMD3 SART1 SASH1 SCAF1 SCAF4 SCOC SCRN2 SEC16A SEH1L SENP2 SEPTIN4 SERBP1 SERGEF SETD1B SEZ6L SF1 SFPQ SGSH SH2B1 SH3YL1 SIRT1 SKI SKIC2 SLC12A9 SLC25A40 SLC26A11 SLC31A2 SLC35B2 SLC35B3 SLC36A4 SLC38A12 SLC49A4 SLC8A2 SLITRK5 SMAD4 SMARCA1 SMARCA4 SMG6 SNRPD1 SNX2 SOWAHC SOX18 SPCS3 SPOUT1 SPPL2B SPRYD7 SPTBN4 SRCIN1 SREK1 SREK1IP1 SRGAP1 SRP9 SRRM1 SRRM2 SRRT SRSF10 SRSF11 SRSF12 SSR2 STAU1 STK11IP STYXL1 SUMO1 SUMO2 SVIP SVOP SWI5 SYMPK SYN1 SYNGAP1 SYT11 SYT13 SZT2 TAF10 TAF15 TAF3 TALDO1 TAPBP TBC1D17 TBL1XR1 TBR1 TBX6 TCEAL1 TCEAL8 TDP2 TELO2 TENT4A TEPSIN TIAL1 TIPARP TLCD4 TLNRD1 TM9SF3 TMED5 TMEM106B TMEM158 TMEM170B TMEM184B TMEM263 TMEM59L TMEM68 TMEM94 TMF1 TMOD3 TMX2 TNRC18 TRIM8 TRIP6 TRIQK TRMT5 TRPV1 TRUB1 TSC2 TSC22D2 TSLIG3B TSNAX TSPAN15 TSPYL1 TTBK1 TTC33 TUBGCP6 TUT4 UBE2K UBE2R2 UBN1 UBQLN2 UCHL5 ULK1 UPF1 USP4 VARS1 VCPIP1 VPS26A VWA3B WASF1 WASL WDR26 WDR81 WIPF2 WNK2 XIAP YTHDF2 YWHAZ YY1 ZBED5 ZBTB45 ZC2HC1A ZC3H4 ZCCHC14 ZDHHC21 ZDHHC3 ZFP28 ZMAT3 ZMIZ2 ZNF142 ZNF213 ZNF316 ZNF383 ZNF384 ZNF431 ZNF503 ZNF512B ZNF559-ZNF177 ZNF746 ZNF865 ZSWIM8 ZSWIM9
